Gene lists read by software from the paper's tables and supplementary files (Rummagene). Names were converted to human gene symbols, whatever the organism studied; row order is not kept.

Genes (1174): KIF2A, PSMD11, LY96, PSMA2, SOCS1, RPL26L1, CAB39, FARSB, INTS6, RRP7A, SRI, TRAPPC3, VTI1B, ADRM1, ANKRD49, UBC, TSC22D3, CLTC, HELZ, RSL24D1, GNPTAB, TIMM8B, ATP5ME, RNF7, YTHDF2, SLC38A2, LCOR, MALT1, HIGD2A, HLA-B, RPLP2, UBA3, CD4, EIF3F, MRPL14, TIMM10, MYL12A, ITGAE, SUMF2, RORA, OCIAD1, NUCKS1, RPS3, KRT17, HNRNPR, PSME3, MLLT6, ARL1, ABT1, PTPN1, COPS4, S100A8, DNAJC3, CD7, SKIC3, DNAJC2, C1GALT1, CD52, WSB1, PRDX3, BZW1, ASAH1, USP38, POLR2B, RPL5, GPN3, EIF2S1, RAP1B, SLC25A39, NCBP3, CCAR1, FBXO9, TPM3, PPP1R18, GADD45A, RAE1, CD44, LDHA, RALGAPA1, COMMD6, RAD23B, ABI1, RNF5, SBDS, PSMC2, UBE4A, RESF1, SSBP1, COX7C, DDX3Y, DNPH1, HLA-DRA, ZNF148, ORC4, LAP3, SRSF7, KIAA1143, PLGRKT, MRPL1, PCLAF, PLP2, VCPKMT, HSPH1, BCL6, SMARCD2, IAH1, ADSS2, ARF6, LST1, UBE2N, BET1, TNFRSF1B, ATP6AP2, RPL8, BUD23, SF3A1, CRIPT, RIGI, WAPL, KDM5B, TARDBP, HNRNPC, DAP3, TGIF2, ATRX, RGS1, PSME4, UBE2L6, TCEA1, PRKDC, NDUFA5, DEGS1, KIF5B, CDC40, RNF213, SEMA4D, DDIT4, RPL23, IER2, SLC38A1, DKC1, CASC3, DNAJB4, ELAVL1, TXNIP, CYC1, PAPSS1, PFKP, RAB6A, SAMD9L, TLN1, ATP13A3, CMTR1, EIF3I, PPP1CC, SLK, REXO2, RPS23, ZBED5, PHIP, TTF1, ARFGAP3, XRCC1, HAUS1, EEF1E1, RSF1, PERP, GTF2A2, FAM32A, TMEM131L, PLIN2, VPS4B, NCOR1, MACF1, IFNGR1, MESD, PPP4R2, PRELID1, RPL37, POLR1F, NKAP, CAMLG, SEPTIN6, RPS17, FKBP1A, TMEM263, TNF, HSPB1, RAB8A, SEC31A, ZNRD2, RAB35, RPL30, EXOC5, H2AJ, BRMS1, SMARCC2, MT-ATP8, RPL39, USP48, SLC25A11, TBL1XR1, VAMP8, GLO1, HECTD1, ISG15, PSMD4, KPNA2, UCK2, RFC4, HSPA5, JUND, FUBP1, MT-ND4L, SLC20A1, ANXA7, MT1E, TUBB, NMT1, ATP5F1A, PRDM1, AKR1A1, PPP2R5A, USP15, IL1R1, PHF6, NUP37, RGCC, PSMD12, CCT5, KPNB1, COX6A1, PSMA4, RPL35A, ITM2C, TPSB2, LIPA, CD3E, POLE4, BTG2, FSAF1, TMEM205, RCAN2, EEF1D, MRPL19, DOCK10, BTG1, URI1, TXNL4A, DDX21, METTL5, EIF1B, LGALS9, CCDC186, CSF1, NIFK, TMEM123, GFUS, SRSF9, JOSD1, ATP5MJ, ADAT2, F5, RABIF, LAYN, CALCOCO2, EML4, MYADM, MIS18BP1, RIF1, RPL14, RANBP2, ANAPC16, ZNF207, SP3, FOXO1, VDAC3, DHX9, CITED2, COIL, KDM5A, RPRD2, KLRB1, MLH1, ID2, ANKRD17, EIF2S3, RGS2, HMGN3, XRCC5, NSD1, ST13, TXNDC17, NDUFB7, PSMD14, PARP1, CAMTA1, N4BP1, BECN1, EWSR1, YWHAG, ACADM, CNOT1, HLA-DQB1, ZBTB38, PHF20, TMEM134, TMEM14A, TPT1, LAPTM5, EMC3, SOAT1, ATF7IP2, RBCK1, VBP1, B2M, USP47, HSPA1A, PCID2, BCAS2, NDUFA2, NBDY, USP34, SQOR, CSDE1, PRRC2C, LTA4H, LMNA, PDE4B, RPL41, LBR, PHF5A, MDM2, UCHL3, HIKESHI, ZNF638, SHOC2, LRPAP1, MDH1, OAS2, TMA7, OXA1L, CHMP1B, CD5, UCHL5, CCL5, TARS1, TERF2IP, BRD8, AGL, POLE3, SMC5, ATXN7L3B, GUSB, UPF2, MARK3, H1-3, TRA2B, NDUFAF2, CCNG2, CCDC47, GABARAPL2, ATP5MC3, RBBP4, NIP7, NBN, GBP1, ATP5MG, CLPTM1L, MRPL16, ST8SIA4, LY6E, TPD52, CEP55, GPATCH8, ADIPOR1, CDC37, NSD3, DNAJA4, MAGT1, RPS21, TLK1, PAICS, RPS29, CCDC85B, TTC3, HNRNPLL, THUMPD3, XRN1, SYNRG, MZB1, RNF44, SUPT6H, ATF7IP, CHD8, PLEK, EIF5A, LTAP1, NUCLEOLIN, JUN, RPS14, MYO1E, SATB1, NCOA4, SMIM15, TMEM258, NDUFA9, SRPK2, XPO1, UBR5, TXN2, ZMYM4, HIVEP1, TAF1D, ARL4A, ENO1, COX5B, MORF4L2, ANAPC11, IFI44, COPA, HNRNPAB, SUCLG2, PDS5A, UBE3A, RSU1, ASCC3, SRSF2, SYNGR2, MT-CO1, NDUFB9, BID, R3HDM1, NUB1, BCL2A1, RPL27A, SSR3, VKORC1, RPL32, ENTPD1, UBA6, YPEL5, CEP350, SIAH2, RAF1, TUBA4A, SEPTIN7, UBE2S, SPATA13, CAPNS1, HM13, YWHAE, MOB3A, SUPT16H, AKAP9, PYROXD1, CINP, CWC27, RPL18A, RPS20, DNAJB9, RAP1A, COX20, ACTG1, MAPRE2, CD74, ZFR, SMC1A, PSMB7, HMGN2, SSB, HSPA9, MKI67, CD47, BRCC3, UTS2, UBAP2L, SEC13, ARIH2, CCR5, RPF1, LBH, ZC3H15, FABP5, RPL18, HMOX2, TSG101, DDX60L, OXNAD1, HADHB, TMEM183A, TMEM14B, SUPT4H1, RPS6KA3, PDCD5, VCF1, WDR82, NBR1, FUS, MRPS5, GLRX, PARP15, S100A10, PRCC, RBM26, H1-2, ARPC5, PNRC1, IL33R, PUS7L, FTH1, TSPYL1, DEK, HEXIM1, MAPRE1, OLA1, PABPC4, MT-ND1, GATAD2B, GNLY, TSPYL2, STAMBPL1, CHCHD2, RPS28, MTPN, DLG1, ZC3H14, DAD1, MMP12, MRPS7, IL6ST, CARHSP1, CLEC2B, NUDT21, UBXN4, DDB1, HLA-C, PRDM2, CNOT10, FAM120A, H2AZ1, SPATS2L, CMTM6, MAX, ACTR3, TTN, NUDCD2, COL1A2, TBCB, TOP1, LEO1, UBA52, LAIR2, IL2RG, ENSA, HADHA, RPN2, RPL36, SDAD1, BMS1, MIER1, GZMB, CYB5R4, CD9, DLD, PYCARD, SKIC8, ZBED2, CAP1, BABAM2, TUT4, HAVCR2, CKAP2, GRB2, LYST, SAMD9, PPP1R10, RPL10, NCK1, LGALS3, ARHGAP25, ZNF24, NKG7, TNFRSF4, HSPA1B, DCTN3, CDV3, ZNF654, NDUFB1, ZC3HAV1, POLR2I, GOPC, PA2G4, HMGN1, LSM3, GRIPAP1, GYPC, TNIP1, PSMD1, SLC25A46, ZMYND8, MORF4L1, ZCCHC9, MRPS15, GNL2, TBC1D4, CREBL2, FAU, POU2F2, EXOSC8, COL3A1, TMEM230, ROMO1, TRMT13, RAB3GAP1, PRKAR1A, ARPC1B, CCT8, SNW1, SLF2, TCERG1, S100A4, NDUFAF3, ARGLU1, BTF3, MRPL52, NAA15, RPLP0, PICALM, MNAT1, B3GNT2, DERL2, MRPL22, HOOK3, NDUFC1, RPL23A, SUMO3, KMT2A, CIAO2A, CDK2AP2, ZCCHC7, ARLN, KLF6, KIDINS220, TOMM7, BSG, BRD4, HPRT1, ACOX1, NCOA3, HMGB1, CCNG1, RSBN1L, RPS19, DCAF13, FRMD4B, RBM19, UBE2D2, PTPN11, PSMB2, CFLAR, ASF1A, IKZF1, VPS29, THOC2, KRT5, SLC2A4RG, BOD1L1, TMEM50A, ATP5IF1, FOXN3, TAGAP, MANF, RPL11, TXNDC12, ATP5PD, WASHC3, UBE2L3, GLS, HLA-DPB1, NRDC, CXCL2, CXCL8, AK2, STIP1, PLEKHA2, PPP2R1A, MRPS18B, PTTG1, TMED7, RTF2, ZFP36, CD164, CAMK2D, PCNA, TM9SF2, MARF1, ATIC, SQSTM1, RPL13, HDDC2, ZCRB1, PSMA7, GRAMD2B, EMC6, DDX18, TUBA1A, TAP1, NONO, LMO4, PITPNB, DDIT3, LARP7, TRIP12, RBMX2, CD70, NMI, MMADHC, HERC5, AP2S1, ASH1L, FLI1, MZT2A, EIF4A3, CDC123, CORO1C, RPL37A, CCNY, BIN2, FANK1, UBL5, GTF3C6, ACTR2, ARL14EP, NAB1, EIF2A, TOX, PIGF, RPAIN, YBX1, WDR33, LGALS8, THOC7, IARS1, STAG2, OARD1, RBBP8, STAM2, KTN1, HSP90B1, CHD3, SNRPA, WTAP, RPL12, GGNBP2, TOMM70, VEZT, DTX3L, HELB, MRFAP1L1, CLEC2D, MT-ND3, PRKAG1, CAPZB, RBBP6, FIS1, NME1, RPL28, STARD7, HDAC1, ANKRD36C, PAK1IP1, EIF3K, UBR2, HACD3, LAPTM4A, PARP9, BTN3A2, GPRIN3, VPS28, POLR2L, MX1, CCT2, OXCT1, EIF4G3, RPS27A, PBRM1, TMEM248, HSPE1, USP10, NETO2, CYBA, AHR, ARMC1, ANXA2, RAB1A, TMEM87B, OASL, UXT, HMGCS1, STK38L, RPS15A, HNRNPDL, MCL1, AZIN1, UQCR11, CDKN1B, TOPBP1, CD247, MRPS9, LUC7L3, DDX52, IMMT, LRIF1, SSR1, ID3, MYL12B, RPN1, CYCS, UCP2, MT1X, NIPSNAP2, TRAF1, TMED4, HSD17B10, SYNCRIP, DDX3X, CISD2, BCCIP, AP2B1, CADM1, SERBP1, GNB1, CERK, HDLBP, BBLN, RAN, IL18R1, CYRIB, ARID1A, RPL38, UFD1, SET, TPP1, FUNDC2, WNK1, RPS27, IKZF2, TRIB2, TOR1AIP1, P2RX5, TPM4, ATF3, MGST3, CWC15, PIM3, C9orf78, ISG20, FOXN2, PAPOLA, HSPA8, IFRD1, ACAT2, ZFP36L2, IL2RA, ACAP2, PRPF40A, VCF2, YY1, MT-ND4, TRIM24, EBAG9, CUTA, GSTP1, ORMDL1, SELENOW, NDUFA11, DDX55, CHD1, SVBP, NXT1, PIN1, GTF2H1, IER3, SLA, TACC1, ROCK1, SPCS3, MT2A, LONP2, UBA1, ASXL2, SAFB, PFN1, NAA10, PSAP, MEAF6, RPS13, EIF6, PGM2, MT1F, NDUFB4, MAP3K2, PRKRIP1, JUNB, IFI6, SAR1A, CCR1, EPRS1, AP3B1, ERGIC3, RAB11FIP1, RAB9A, AMZ2, NGLY1, SRRM1, DUSP1, RO60, RPS10, RPS27L, KLHL9, GPX1, AHNAK, PRDX1, NUDC, GART, NPM1, RPS12, SDHC, RPL13A, MAF, LSM8, NECAP2, CCDC25, RMDN1, KRT14, SLC25A5, RPL21, CHURC1, EEF2, RAC1, SPEN, GLUD1, VPS13B, PRPF38B, PNKD, TAF7, AKNA, RANBP9, HINT1, GHITM, CXCR4, NDUFA1, LTN1, METTL9, ETS1, SMARCC1, COPS6, COQ10B, AP2M1, PTS, FYN, EIF4G1, SIRPG, NOP56, PHF20L1, SNRPF, GPI, TMCO1, ZMYM2, PDIA3, LSM14A, NT5C3A, CNIH1, HAX1, TUBA1C, NDUFB5, PEX2, ZNF644, IL1R2, NEK7, ATP6V1E1, S100A2, ICOS, NUP214, ATP5F1D, SMC3, CCNH, ANP32A, RAB4A, TCTN3, EZH2, EMC7, BPTF, LMNB1, APEX1, MRPL13, CD320, JAML, RNPS1, LARP4, COTL1, GIMAP7, KRT10, RCSD1, RPLP1, VDAC2, DNMT1, CYFIP2, H4C3, PTCD3, PRF1, HSPD1, DNAJB1, EMC4, RAD17, ERBIN, GPX4, ENY2, JKAMP, TIMM17A, CCDC28A, ILF2, HERPUD1, TTF2, EXOSC9, PTPN7, DUSP16, SRPK1, TMSB10, UTP4, ALAS1, TUFM, CLK3, GLRX3, SPPL2A, PDE4D, IRF1, CACYBP, DDX60, GBP2, SOD1, MZT2B, TMA16, GNB2, RPL27, RPA2, MRTO4, ARL6IP1, GCNT1, NIPBL, PPM1G, MT-ATP6, DAZAP2, NICOL1, PBXIP1, OAS3, RBMX, MT-CO3, TGOLN2, OSBPL3, ALG13, S100A9, POLR2C, KGD4, TMEM167B, IVNS1ABP, FOSB, RGS16, ACTB, ZBTB11, FCF1, CPNE3, HIF1A, TNRC6A, MT-CO2, TNIP3, CBX3, U2SURP, CGGBP1, INPP5D, CNN2, JAGN1, ARPC5L, ATP5F1E, MRPL27, STAT3, CTLA4, TMEM109, MED1, WDR43, MSN, RPF2, HAT1, ZMIZ1, MACROH2A1, CBX5, YWHAH, MBP, ATRAID, MRPL35, DYRK1A, RNF181, COMMD2, CUL5, PRELID3B, HSP90AA1, ITM2A, MYO5A, MSL3, RBIS, IFIT3, RRP15, SRP19, LY75, SKAP1, RBPJ, GSTK1, CMC2, MTIF3, STAMBP, CDK12, TUT7, LYPLA1, XAF1, CCL4, VIM, NAP1L4, ZFAND5, PSME2, TAOK3, RANBP1, THRAP3, ODF2L, SELENOT, SDF2, GADD45B, TTC19, CREM, HLA-A, IL2RB, PUF60, EIF5B, COX14, HELLS, VPS13C, PCGF1, MTDH, USP8, BCL2L1, HCST, CNTRL, LSM4, NOP53, MRPL34, LIMS1, SRSF6, TPX2, ZUP1, IRF2, FAF2, PMVK, PDIA6, MRPL48, FOS, BUD31, APOBEC3C, ATF1, RPS5, HMGB2, TAGLN2, VPS37A, PDCD4, PRPF19
Column: 13073_2024_1320_MOESM8_ESM.xlsx-P20112001_PCR_T_BvsMPR_T_B_diff-gene_id

Paper: PMC10985969 (part 12 of 12)
